Gene lists read by software from the paper's tables and supplementary files (Rummagene). Names were converted to human gene symbols, whatever the organism studied; row order is not kept.

Genes (10): BRAF KRAS LZTR1 MAP2K1 NRAS PTPN11 RAF1 RIT1 SHOC2 SOS1
Column: 41598_2025_Article_90635.nxml-Table_1-Gene; 41598_2025_90635_MOESM2_ESM.docx-0-Gene_name

Genes (24): ATP6V1B1 CAPZB CHD7 COL11A1 COL9A3 DSTN EPS8L2 FAS GATA3 GREB1L HOXA2 KCNQ4 LRP2 MPZL2 MYO6 OTOF PDZD7 POU3F4 RPS6KA3 SERPINF1 SLC26A5 SPINK5 TECTA TNC
Column: 41598_2025_90635_MOESM3_ESM.docx-0-ACTB

Genes (24): ATP6V1C2 CATSPER2 CIB2 COL11A2 CRYM ECE1 ERAL1 FDXR GIPC3 GRHL2 HSD17B4 KIT MAN2B1 MSRB3 MYO7A OTOG PEX1 POU4F3 S1PR2 SGPL1 SLC29A3 SPNS2 TECTB TPRN
Column: 41598_2025_90635_MOESM3_ESM.docx-0-ACTG1

Genes (24): BCS1L CCBE1 CISD2 COL1A1 CSPP1 EDN3 ERCC2 FGF3 GJA1 GRXCR1 IFNLR1 KITLG MANBA MYH1 NDP OTOGL PEX2 PRPS1 SALL1 SIX1 SLC4A11 STRC TFAP2A TRIOBP
Column: 41598_2025_90635_MOESM3_ESM.docx-0-ADCY1

Genes (24): BDP1 CCDC50 CLDN14 COL2A1 DCAF17 EDNRA ERCC3 FGFR1 GJB1 GRXCR2 ILDR1 LARS2 MARVELD2 MYH14 NF2 OTOP1 PEX6 PTPN11 SALL4 SIX5 SLITRK6 SUCLG1 TFCP2 TWNK
Column: 41598_2025_90635_MOESM3_ESM.docx-0-ADGRV1

Genes (24): BSND CD164 CLDN9 COL4A3 DIABLO EDNRB ESPN FGFR2 GJB2 GSDME JAG1 LHFPL5 MASP1 MYH9 NLRP12 OTOR PEX7 PTPRQ SCD5 SLC12A2 SMARCA4 SYNE4 TH USH1G
Column: 41598_2025_90635_MOESM3_ESM.docx-0-AIFM1

Genes (24): BTD CDH23 CLIC5 COL4A4 DIAPH1 ESRRB FGFR3 GJB3 GSTP1 KARS1 LHX3 MCM2 METTL13 MYO15A NLRP3 P2RX2 PIGV RDX SCN9A SLC12A7 SMPX TBC1D24 TIMM8A WHRN
Column: 41598_2025_90635_MOESM3_ESM.docx-0-ALMS1

Genes (23): CABP2 CEACAM16 CLPP COL4A5 DIAPH3 EFTUD2 EYA1 FKBP14 GJB4 HAAO KCNE1 LMX1A MET MYO1A OPA1 PAX2 PJVK REST SEMA3E SLC17A8 SNAI2 TBL1X TJP2
Column: 41598_2025_90635_MOESM3_ESM.docx-0-ANOS1

Genes (23): CACNA1D CEMIP CLRN1 COL4A6 DLX5 ELMOD3 EYA4 FRAS1 GJC3 HAL KCNJ10 LOXHD1 MFN2 MYO1C ORC1 PAX3 PLS1 RIPOR2 SEMA3F SLC22A4 SOX10 TBX1 TMC1
Column: 41598_2025_90635_MOESM3_ESM.docx-0-AP2M1

Genes (23): CAPZA1 CEP78 CLRN2 COL9A1 DMXL2 EPG5 FANCA FUCA1 GPSM2 HGF KCNK3 LOXL2 MGP MYO1F OSBPL2 PCDH15 PMP22 RNF135 SERAC1 SLC26A2 SOX2 TCF21 TMIE
Column: 41598_2025_90635_MOESM3_ESM.docx-0-ATP1A2

Genes (23): AFG2A CAPZA2 CFL1 COCH COL9A2 DSPP EPS8 FANCD2 GALE GRAP HOMER2 KCNQ1 LOXL3 MITF MYO3A OTOA PDE1C PNPT1 ROR1 SERPINB6 SLC26A4 TCOF1 TMPRSS3
Column: 41598_2025_90635_MOESM3_ESM.docx-0-ATP1A3

Paper: PMC11982400
